Paper: PMC6182820
Gene lists read by software from the paper's tables and supplementary files (Rummagene). Names were converted to human gene symbols, whatever the organism studied; row order is not kept.

Column: 13195_2018_435_MOESM1_ESM.xlsx-Low_frequency-gene
Caption: 4000 genes reported as implicated in rare and genetic diseases. Our initial analysis identified **1**  Table reporting the sequencing results of DNA from PR family members and unrelated sporadic AD cases, including only rare variants in the European population (frequency less than 1%) [low frequency page]. The same reults were further filtered to show variants with predicted damaging action [predicted damage page]. (XLSX 85 kb)
Genes (477): ABCA10, ABCA12, ABCA4, ABCA7, ABCB11, ABCC1, ABCC11, ABCC2, ABCC6, ACACB, ACAD9, ACAN, ACSF3, ACSM2B, ACSM3, ACTG1, ADAM33, ADARB1, ADCY5, ADGRV1, AGRN, AGT, AHRR, AIRE, ALDH16A1, ALDH1A1, ALOXE3, ALS2CL, ANGPT1, ANOS1, ANTXR1, AOAH, APAF1, APOC1, APOL3, ARHGEF11, ARVCF, ASCC1, ATF3, ATP10A, ATP13A2, ATP7B, ATP8B1, ATXN7, BARD1, BBS12, BCAM, BCHE, BCO1, BLNK, BLOC1S3, BRCA2, BRIP1, BSCL2, BTBD9, BTN2A1, C10orf105, C3, C5, C6, C9, CACNA1H, CARD14, CARD9, CCDC107, CCDC39, CCDC8, CCDC88C, CCL4L2, CCR5, CD109, CD36, CD38, CD5, CDH23, CDH3, CDK7, CDT1, CEL, CEP152, CEP290, CEP68, CFD, CFHR5, CFTR, CHD1L, CHL1, CHM, CHRM1, CHRM2, CHRNG, CLMP, CLPS, CLTCL1, CLU, CNGB1, CNKSR1, COL18A1, COL4A5, COL4A6, COL6A1, COL6A3, COL6A5, COQ8A, CPT2, CREBBP, CRYBB2, CRYGC, CSF1R, CSMD1, CTSF, CUBN, CYBA, CYP11B2, CYP2C19, CYP2D6, DAPK1, DCDC2, DDOST, DIS3L2, DLAT, DMAC2, DMBT1, DNAH11, DNAH5, DNAH9, DNM1L, DOCK8, DPM1, DSG2, DUOX2, DYSF, EARS2, ECE1, EDNRA, ELN, EP300, EPX, ESCO2, EVI5, EXT2, F12, F13B, FAM161A, FANCE, FANCF, FBN2, FBN3, FBXO10, FCAR, FCGR3A, FCGR3B, FCN2, FDFT1, FECH, FGD1, FGFR2, FGFR3, FLNB, FLVCR1, FMO4, FMO5, FRA10AC1, FREM3, FRZB, FUCA1, FUS, FYCO1, G6PC3, GABRR2, GAN, GBA1, GBA3, GC, GCM2, GCNT2, GDF15, GDI1, GFPT2, GLI3, GLYCTK, GNB1L, GNPTAB, GON4L, GOSR2, GPR179, GRHPR, GRIN3A, GRK4, GRM1, GRM5, GRM6, GRN, GSN, HABP2, HAL, HCRTR1, HCRTR2, HK2, HLCS, HLX, HPS4, HPSE2, HR, HS1BP3, HSD17B4, HSD3B7, HSPG2, HTR3B, HTT, HVCN1, IGFBP7, IGHMBP2, IGLL1, IHH, IL12RB1, IL17REL, IL21R, IL23R, IL3, IL33R, IL6R, IMPDH1, INVS, ITGA2, ITGA6, ITGAM, ITGB4, ITIH3, ITIH4, ITIH6, KANK1, KCNAB2, KCNK6, KIAA0513, KIF11, KIF17, KIF18A, KIF1A, KIF6, KLB, KRT2, KRT37, KRT75, LAMA1, LAMA5, LAMB1, LDLR, LIG3, LIMK1, LINS1, LIPE, LIPH, LMF1, LPA, LPIN2, LTBP1, LTF, LTK, MAST4, MCCC1, MCM5, MDN1, MECP2, MED13, MED25, MEF2A, MMAB, MME, MMEL1, MMP8, MMP9, MPP3, MTO1, MUC12, MUSK, MYH14, MYH7B, MYLK, MYO15A, MYO1E, MYO3A, MYO7A, MYO7B, MYO9B, NAV2, NCAPD2, NCF1, NDOR1, NDUFA11, NEFH, NEIL1, NFKBIA, NFU1, NHS, NLGN4Y, NLRP1, NOD2, NOS1, NOTCH3, NPAP1, NPHP4, NPHS1, NPTN, NSD2, NUMA1, OCA2, OSMR, P2RX5, PCDH9, PDHA1, PDLIM5, PEPD, PER2, PEX10, PEX13, PGR, PIF1, PIGN, PIK3C2G, PINK1, PKD1, PKD1L1, PLCB1, PLCZ1, PLEC, PNPLA1, POLR1G, PON3, PPP1R3A, PRCD, PRKAG3, PRKDC, PRPH2, PRSS1, PSCA, PSPH, PTGDR2, PTH1R, PTPN13, PTPN22, PTPN6, PTPRB, PTPRC, PTPRT, PYCR3, RAB28, RABL6, RAD51D, RAD52, RB1, RFX6, RHCE, RHD, RIC1, RIPK3, RNASEL, ROBO1, RPS6KA3, RTN2, RXFP2, RYR2, RYR3, SACK1H, SAMD9, SCAP, SCN2A, SCN3A, SCN9A, SCRIB, SCUBE2, SDCCAG8, SDHD, SEZ6, SGK1, SH3PXD2B, SHANK3, SHROOM3, SIRT3, SIX3, SLC16A3, SLC22A14, SLC24A2, SLC25A19, SLC26A9, SLC30A5, SLC33A1, SLC33A2, SLC39A13, SLC3A1, SLC4A11, SLC6A1, SLC6A13, SLC6A18, SLC9A6, SLCO1B1, SLX4, SMAD9, SMARCAL1, SNAPC4, SOD3, SPAG17, SPAST, SPECC1L, SPINK5, SPTAN1, SPTBN5, SRCAP, SREBF1, SRGAP2, SSH1, SST, STMN1, SYNE1, SYNE2, SYNPO, SYT14, SYTL5, TAS1R2, TAS1R3, TAS2R19, TAS2R43, TGM1, TGM6, TINAG, TJP2, TLR1, TLR10, TLR9, TMEM70, TMPRSS11A, TMPRSS3, TNS3, TOPORS, TPCN2, TPH1, TPH2, TRIM22, TRIOBP, TRPM1, TRPV3, TSC2, TSHR, TTC21B, TTN, TUBB1, TUBGCP5, TXNRD2, TYK2, UBE3A, UGT2B17, UGT2B28, UMPS, UNC5C, UNC93B1, UNG, USH2A, VAPB, VCAN, VNN1, VPS13B, VPS35, VSX1, VWF, WDR36, WWOX, XPNPEP3, XYLT1, XYLT2, YWHAE, ZAN, ZBTB24, ZC3H3, ZFPM2, ZFYVE26, ZNF469, ZPBP

Column: 13195_2018_435_MOESM1_ESM.xlsx-Predicted_damage-gene
Genes (130): ABCA4, ABCA7, ABCC11, ACACB, ACSM3, ADAM33, ADGRV1, AGRN, AGT, AHRR, ALDH16A1, ARVCF, ATP10A, ATP7B, BBS12, BCAM, BCO1, C5, C9, CCDC88C, CD36, CD5, CDH3, CEP290, CLPS, CNKSR1, COL18A1, COL4A6, COL6A5, COQ8A, CPT2, CSMD1, CUBN, CYP2C19, DIS3L2, DMBT1, DNAH5, DNM1L, DSG2, EPX, EXT2, F12, F13B, FANCE, FBN3, FCN2, FDFT1, FECH, FGFR2, FMO4, FRZB, FUCA1, GDF15, GNPTAB, GON4L, GRHPR, HAL, HK2, HPSE2, HSD3B7, ITGAM, ITGB4, KANK1, KCNK6, KIF18A, KRT75, LINS1, LMF1, LPA, MAST4, MDN1, MME, MMEL1, MMP8, MMP9, MPP3, MTO1, MUSK, MYO1E, MYO7A, MYO7B, NLRP1, NOD2, NOS1, NOTCH3, NPHP4, OSMR, P2RX5, PER2, PIK3C2G, PON3, PSPH, PTPN13, PTPRT, RHCE, RHD, RNASEL, ROBO1, SCAP, SCN3A, SCUBE2, SEZ6, SLC22A14, SLC25A19, SLC30A5, SLC3A1, SMARCAL1, SNAPC4, SOD3, SPECC1L, SPTBN5, SSH1, SYNE1, TAS1R3, TLR1, TMPRSS11A, TNS3, TRIM22, TRPM1, TUBB1, UNC5C, UNG, USH2A, VPS13B, VWF, WDR36, WWOX, ZBTB24, ZC3H3, ZFPM2
